Source: Rummagene, which extracts columns of genes from supplementary tables. Genes are given as human symbols even where the study used another organism, and not in the table's order.

Genes (11): CCL2, LAMP3, TNF, MMP12, CA9, CXCL5, CCL4, ADA, IL1A, MUC1, CCL23
Column: jitc-13-4-s001.pdf-2-Analyte

Genes (11): TNF, CD40LG, TNFRSF12A, CA9, KIR3DL1, LAG3, TNFRSF4, PGF, ADGRG1, CCL4, MUC16
Column: jitc-13-4-s001.pdf-4-Unnamed_1

Genes (22): CCL8, IL1A, CXCL5, ANGPT1, NCR1, TNFRSF12A, CD2, CXCL11, FASLG, MUC1, IL12RB1, CD274, CA9, CXCL13, CRTAM, PGF, EGF, CCL1, CCL2, TNFRSF4, CCL7, CXCL1
Column: jitc-13-4-s001.pdf-5-Unnamed_1

Genes (20): CA9, MUC1, IL1A, CCL8, CCL2, CXCL5, TNFRSF12A, CRTAM, CD274, FASLG, IL12RB1, CCL1, TNFRSF4, ANGPT1, CXCL13, NCR1, CCL7, CD2, CXCL1, CXCL11
Column: jitc-13-4-s001.pdf-5-Unnamed_11

Genes (14): CD2, TEK, FASLG, IL1A, CRTAM, TNF, CXCL5, PDCD1LG2, CXCL13, LAMP3, CCL13, CA9, MUC1, CXCL1
Column: jitc-13-4-s001.pdf-6-Unnamed_1; jitc-13-4-s001.pdf-6-Unnamed_10

Genes (11): CA9, LAMP3, TNF, CD5, ADA, CCL2, CXCL5, CRTAM, TNFRSF21, TNFRSF4, NCR1
Column: jitc-13-4-s001.pdf-10-Unnamed_1

Paper: PMC12020768
